Paper: PMC4186079
Source: Rummagene, which extracts columns of genes from supplementary tables. Genes are given as human symbols even where the study used another organism, and not in the table's order.

Column: e-70-0o974.pdf-1-C9
Genes (5): C12orf57, H1-0, HM13, HSPB8, SUPT20H
